Paper: PMC6486645 (part 2 of 2)
Gene lists read by software from the paper's tables and supplementary files (Rummagene). Names were converted to human gene symbols, whatever the organism studied; row order is not kept.

Column: 41467_2019_9459_MOESM2_ESM.xlsx-wt_post-EMT_VICs-EnsemblID
Caption: One third of cells (**1**)  Supplementary Data 1
Genes (976): ABRACL, ACAT2, ACP1, ACTA2, ACTB, ACTG1, ADH5, ADISSP, ADRM1, AHCY, AK4, AKR1A1, ALDOA, AMD1, ANAPC11, ANAPC16, ANKRD11, ANP32B, ANP32E, ANXA1, ANXA2, ANXA5, AP1S2, AP2M1, AP2S1, AP3S1, APEX1, APOE, APRT, ARF1, ARHGDIA, ARL5A, ARL6IP4, ARLN, ARPC1A, ARPC1B, ARPC2, ARPC3, ARPC5, ATF4, ATG3, ATOX1, ATP2B1, ATP5F1A, ATP5F1B, ATP5F1C, ATP5F1D, ATP5F1E, ATP5IF1, ATP5MC1, ATP5MC2, ATP5MC3, ATP5ME, ATP5MF, ATP5MG, ATP5MJ, ATP5MK, ATP5PB, ATP5PD, ATP5PF, ATP5PO, ATP6V0B, ATP6V0E1, ATP6V1F, ATP6V1G1, AURKAIP1, B2M, BANF1, BASP1, BAX, BBLN, BCAT1, BCL7C, BEX3, BIRC5, BOLA3, BRI3, BRK1, BSG, BTF3, BTG1, BUD31, BZW1, C11orf58, C12orf57, C12orf75, C19orf53, C1QBP, C1orf122, CACYBP, CALB1, CALD1, CALM1, CALM2, CALM3, CALR, CALU, CAMTA1, CANX, CAP1, CAPZB, CARHSP1, CAV1, CAVIN3, CBX3, CCDC167, CCDC34, CCDC85B, CCL5, CCN2, CCND1, CCNG1, CCNI, CCT2, CCT3, CCT4, CCT6A, CCT8, CD151, CD24, CD59, CD63, CD70, CD81, CD99, CDC123, CDC26, CDC42, CDC42EP5, CDK2AP2, CDK4, CDKN1A, CDKN2A, CDV3, CENPV, CENPW, CENPX, CFL1, CHCHD1, CHCHD10, CHCHD2, CHCHD3, CHLSN, CIAO2A, CIAO2B, CIRBP, CKAP4, CKS1B, CKS2, CLEC2D, CLIC1, CLNS1A, CLTA, CNBP, CNIH4, CNN2, CNN3, CNOT7, CNPY2, COA1, COA3, COA4, COL1A1, COL3A1, COL4A1, COL4A2, COMMD6, COPE, COPS9, COTL1, COX17, COX4I1, COX5A, COX5B, COX6A1, COX6B1, COX6C, COX7A2, COX7A2L, COX7B, COX7C, COX8A, COXFA4, CRABP1, CRABP2, CRIP2, CSDE1, CSNK1A1, CSNK2B, CST3, CSTB, CTHRC1, CTTN, CUTA, CWC15, CXXC5, CYC1, CYCS, DAD1, DAZAP1, DBI, DCTPP1, DCUN1D5, DDAH2, DDIT4, DDT, DDX21, DDX46, DDX5, DEK, DENR, DGUOK, DKK1, DNAJC19, DPH3, DPPA4, DPY30, DRAP1, DSTN, DTYMK, DUT, DYNLL1, DYNLT1, EBNA1BP2, EBPL, EDF1, EEF1A1, EEF1B2, EEF1D, EEF2, EI24, EID1, EIF1, EIF1AX, EIF2S2, EIF3D, EIF3E, EIF3F, EIF3G, EIF3H, EIF3I, EIF3K, EIF3L, EIF3M, EIF4A1, EIF4A2, EIF4B, EIF4E2, EIF4EBP1, EIF4G2, EIF4H, EIF5, EIF5A, EIF6, ELOB, ELOC, EMC4, EMC6, EMG1, EMP3, ENO1, ENSA, ENY2, ERG28, ERGIC3, ERH, ERP29, EVA1B, FAAP20, FABP5, FADS1, FADS2, FAU, FBL, FDFT1, FDPS, FHL1, FIS1, FKBP1A, FKBP8, FLNA, FN1, FSCN1, FSTL1, FTH1, FTL, FUS, FXYD5, GABARAPL2, GADD45GIP1, GAL, GAPDH, GCSH, GDI2, GGCT, GHITM, GLIPR1L1, GLO1, GLRX3, GLRX5, GNAI2, GNAS, GNB1, GNB2, GNG11, GNG5, GPX1, GPX4, GSTO1, GSTP1, GTF2A2, GTF3A, GTF3C6, GUK1, GYPC, H1-10, H2AZ1, H2AZ2, H3-3A, H3-3B, H4C3, HAX1, HDDC2, HDGF, HEBP2, HIGD1A, HIGD2A, HIKESHI, HINT1, HMGA1, HMGA2, HMGB1, HMGB2, HMGB3, HMGCS1, HMGN1, HMGN2, HMGN3, HNRNPA0, HNRNPA1, HNRNPA2B1, HNRNPA3, HNRNPAB, HNRNPC, HNRNPD, HNRNPDL, HNRNPF, HNRNPH1, HNRNPK, HSBP1, HSP90AA1, HSP90AB1, HSP90B1, HSPA5, HSPA8, HSPB1, HSPD1, HSPE1, ID1, ID3, IDI1, IFI27, IFI6, IFITM2, IFITM3, IGFBP2, IGFBP3, IGFBP5, IGFBP7, ILF2, IMP3, IMPDH2, INSIG1, ISCU, ISG15, ISOC2, ITGAE, ITGB1, ITGB1BP1, ITM2B, ITM2C, JPT1, JTB, KDELR1, KDELR2, KHDRBS1, KLF4, KPNA2, KPNB1, KRT10, KRT18, KRT8, KTN1, KXD1, L1TD1, LAGE3, LAMTOR1, LAMTOR4, LAMTOR5, LAPTM4A, LAPTM4B, LDHA, LDHB, LGALS1, LIMCH1, LMNA, LSM1, LSM10, LSM2, LSM3, LSM4, LSM5, LSM6, LSM7, LTAP1, LY6E, LYAR, LYPLA1, LYRM4, MACROH2A1, MANF, MAP1B, MAP1LC3B, MAP2K2, MARCKS, MARCKSL1, MDFI, MDH2, MDK, MEST, METRN, METTL26, METTL9, MFF, MFSD2B, MGST1, MGST3, MICOS10, MIF, MKKS, MLF2, MLLT11, MORF4L1, MORF4L2, MPC2, MPST, MRFAP1, MRPL11, MRPL12, MRPL14, MRPL18, MRPL20, MRPL21, MRPL23, MRPL33, MRPL34, MRPL36, MRPL37, MRPL41, MRPL42, MRPL51, MRPL52, MRPL55, MRPL57, MRPS12, MRPS15, MRPS16, MRPS21, MRPS23, MRPS26, MRPS34, MRPS6, MRPS7, MSMO1, MT1X, MT2A, MTCH1, MTCH2, MTDH, MTHFD2, MYBL2, MYC, MYDGF, MYH9, MYL12A, MYL12B, MYL6, MYL6B, MYL9, MZT2A, MZT2B, NAA10, NACA, NACA2, NAP1L1, NBDY, NBEAL1, NCBP2AS2, NDUFA1, NDUFA11, NDUFA12, NDUFA2, NDUFA6, NDUFA8, NDUFAB1, NDUFAF8, NDUFB10, NDUFB11, NDUFB2, NDUFB3, NDUFB4, NDUFB7, NDUFB8, NDUFB9, NDUFC1, NDUFC2, NDUFS5, NDUFS6, NDUFS8, NDUFV2, NEDD8, NEFL, NEFM, NHP2, NHSL2, NICOL1, NME1, NME4, NOL7, NOP10, NOP16, NOP53, NOP56, NPC2, NPM1, NPM3, NQO1, NR2F6, NSA2, NT5DC2, NTS, NUCKS1, NUCLEOLIN, NUDC, NUDT15, NUDT5, NUTF2, OAZ1, OAZ2, OCIAD2, ODC1, OST4, OSTC, P4HB, PA2G4, PABPC1, PAICS, PAPOLA, PARK7, PARP1, PCBP1, PCBP2, PCLAF, PCNP, PDAP1, PDCD5, PDCD6, PDIA4, PDIA6, PDLIM2, PDLIM7, PEBP1, PFDN2, PFDN4, PFDN5, PFN1, PFN2, PGAM1, PGD, PGF, PGK1, PGP, PHB1, PHB2, PHF5A, PHLDA1, PHLDA2, PHLDA3, PHPT1, PIN1, PKM, PLAAT3, PMAIP1, PNISR, POLD2, POLR1D, POLR2E, POLR2F, POLR2I, POLR2J, POLR2K, POLR2L, POLR3K, POMP, POP7, POU5F1, PPA1, PPDPF, PPIA, PPIB, PPP1CA, PPP1CC, PPP1R14A, PPP1R14B, PPP4C, PRDX1, PRDX2, PRDX3, PRDX4, PRDX5, PRDX6, PRELID1, PRMT1, PRR13, PRSS23, PSAT1, PSMA1, PSMA2, PSMA3, PSMA4, PSMA5, PSMA7, PSMB1, PSMB2, PSMB3, PSMB5, PSMB6, PSMB7, PSMC5, PSMD7, PSMD8, PTGES3, PTMA, PTMS, PTN, PTP4A1, PTP4A2, PTTG1, PTTG1IP, RAB13, RAB31, RAB32, RAB34, RAB5C, RAB5IF, RAB7A, RABAC1, RAC1, RACK1, RAD23A, RALBP1, RALY, RAN, RANBP1, RBIS, RBM17, RBM3, RBM39, RBM8A, RBMX, RBX1, RCN2, REX1BD, REXO2, RHEB, RHOA, RHOC, RNF7, RNPS1, RPL10, RPL10A, RPL11, RPL12, RPL13, RPL13A, RPL14, RPL15, RPL17, RPL18, RPL18A, RPL19, RPL21, RPL22, RPL22L1, RPL23, RPL23A, RPL24, RPL26, RPL26L1, RPL27, RPL27A, RPL28, RPL29, RPL3, RPL30, RPL31, RPL32, RPL34, RPL35, RPL35A, RPL36, RPL36A, RPL36AL, RPL37, RPL37A, RPL38, RPL39, RPL4, RPL41, RPL5, RPL6, RPL7, RPL7A, RPL8, RPL9, RPLP0, RPLP1, RPLP2, RPS10, RPS11, RPS12, RPS13, RPS14, RPS15, RPS15A, RPS16, RPS17, RPS18, RPS19, RPS19BP1, RPS2, RPS20, RPS21, RPS23, RPS24, RPS25, RPS26, RPS27, RPS27A, RPS27L, RPS28, RPS29, RPS3, RPS3A, RPS4X, RPS4Y1, RPS5, RPS6, RPS7, RPS8, RPS9, RPSA, RSL1D1, RSL24D1, RTN4, RTRAF, RWDD1, S100A10, S100A11, S100A13, S100A16, S100A4, S100A6, SAP18, SARAF, SAT1, SCAND1, SCD, SCGB3A2, SDC2, SDF2L1, SDHC, SEC11A, SEC61B, SEC61G, SELENOF, SELENOH, SELENOK, SELENOM, SELENOW, SEM1, SEPHS1, SEPTIN11, SEPTIN2, SERBP1, SERF2, SERP1, SERPINE2, SERPINH1, SET, SF3B5, SF3B6, SFT2D1, SH3BGRL3, SHISA5, SIVA1, SKA2, SKP1, SLC25A3, SLC25A39, SLC25A5, SLC25A6, SLIRP, SMDT1, SMIM20, SMS, SNF8, SNRNP25, SNRPB, SNRPC, SNRPD1, SNRPD2, SNRPD3, SNRPE, SNRPF, SNRPG, SNRPN, SNU13, SNX3, SOD1, SOX2, SOX4, SPARC, SPATS2L, SPCS1, SPP1, SQLE, SRI, SRM, SRP14, SRP9, SRRM1, SRRM2, SRSF2, SRSF3, SRSF7, SRSF9, SSB, SSBP1, SSBP4, SSNA1, SSR2, SSR3, SSR4, SSU72, ST13, STMN1, STMP1, STOML2, STRAP, STUB1, SUB1, SUMO1, SUMO2, SUMO3, SUPT4H1, SVIP, TAF9, TAGLN, TAGLN2, TAX1BP3, TBCA, TBCB, TCEA1, TCEAL9, TCP1, TGFBI, THY1, TIMCC, TIMM10, TIMM13, TIMM8B, TIMP1, TKT, TMA7, TMBIM6, TMED2, TMED9, TMEM147, TMEM14B, TMEM14C, TMEM160, TMEM167A, TMEM183A, TMEM219, TMEM230, TMEM256, TMEM258, TMEM97, TMSB10, TMSB4X, TNFRSF12A, TOMM20, TOMM22, TOMM40, TOMM7, TPGS2, TPI1, TPM1, TPM2, TPM3, TPM4, TPRKB, TPT1, TRAPPC1, TRIAP1, TRIR, TRMT112, TSC22D1, TSPO, TUBA1A, TUBA1B, TUBA1C, TUBB, TUBB2A, TUBB2B, TUFM, TXN, TXNDC17, TXNL4A, TYMS, UBA52, UBB, UBC, UBE2C, UBE2D2, UBE2D3, UBE2E3, UBE2I, UBE2L3, UBE2M, UBE2N, UBE2S, UBL5, UBXN1, UCHL1, UQCC3, UQCR10, UQCR11, UQCRB, UQCRFS1, UQCRH, UQCRQ, UTF1, VAPA, VDAC1, VDAC2, VIM, VKORC1, VTI1B, WASF2, WDR83OS, YBX1, YBX3, YIF1A, YWHAB, YWHAE, YWHAH, YWHAQ, YWHAZ, ZC3H15, ZFP36L1, ZNF428, ZNF706, ZNF90, ZNHIT1

Column: 41467_2019_9459_MOESM2_ESM.xlsx-wt_post-EMT_VICs-GeneName
Caption: One third of cells (**1**)  Supplementary Data 1
Genes (981): ABRACL, ACAT2, ACP1, ACTA2, ACTB, ACTG1, ADH5, ADISSP, ADRM1, AHCY, AK4, AKR1A1, ALDOA, AMD1, ANAPC11, ANAPC16, ANKRD11, ANP32B, ANP32E, ANXA1, ANXA2, ANXA5, AP1S2, AP2M1, AP2S1, AP3S1, APEX1, APOE, APRT, ARF1, ARHGDIA, ARL5A, ARL6IP4, ARLN, ARPC1A, ARPC1B, ARPC2, ARPC3, ARPC5, ATF4, ATG3, ATOX1, ATP2B1, ATP5F1A, ATP5F1B, ATP5F1C, ATP5F1D, ATP5F1E, ATP5IF1, ATP5MC1, ATP5MC2, ATP5MC3, ATP5ME, ATP5MF, ATP5MG, ATP5MJ, ATP5MK, ATP5PB, ATP5PD, ATP5PF, ATP5PO, ATP6V0B, ATP6V0E1, ATP6V1F, ATP6V1G1, AURKAIP1, B2M, BANF1, BASP1, BAX, BBLN, BCAT1, BCL7C, BEX3, BIRC5, BOLA3, BRI3, BRK1, BSG, BTF3, BTG1, BUD31, BZW1, C11orf58, C12orf57, C12orf75, C19orf53, C1QBP, C1orf122, CACYBP, CALB1, CALD1, CALM1, CALM2, CALM3, CALR, CALU, CAMTA1, CANX, CAP1, CAPZB, CARHSP1, CAV1, CAVIN3, CBX3, CCDC167, CCDC34, CCDC85B, CCL5, CCN2, CCND1, CCNG1, CCNI, CCT2, CCT3, CCT4, CCT6A, CCT8, CD151, CD24, CD59, CD63, CD70, CD81, CD99, CDC123, CDC26, CDC42, CDC42EP5, CDK2AP2, CDK4, CDKN1A, CDKN2A, CDV3, CENPV, CENPW, CFL1, CHCHD1, CHCHD10, CHCHD2, CHCHD3, CHLSN, CIAO2A, CIAO2B, CIRBP, CKAP4, CKS1B, CKS2, CLEC2D, CLIC1, CLNS1A, CLTA, CNBP, CNIH4, CNN2, CNN3, CNOT7, CNPY2, COA1, COA3, COA4, COL1A1, COL3A1, COL4A1, COL4A2, COMMD6, COPE, COPS9, COTL1, COX17, COX4I1, COX5A, COX5B, COX6A1, COX6B1, COX6C, COX7A2, COX7A2L, COX7B, COX7C, COX8A, COXFA4, CRABP1, CRABP2, CRIP2, CSDE1, CSNK1A1, CSNK2B, CST3, CSTB, CTHRC1, CTTN, CUTA, CWC15, CXXC5, CYC1, CYCS, DAD1, DAZAP1, DBI, DCTPP1, DCUN1D5, DDAH2, DDIT4, DDT, DDX21, DDX46, DDX5, DEK, DENR, DGUOK, DKK1, DNAJC19, DPH3, DPPA4, DPY30, DRAP1, DSTN, DTYMK, DUT, DYNLL1, DYNLT1, EBNA1BP2, EBPL, EDF1, EEF1A1, EEF1B2, EEF1D, EEF2, EI24, EID1, EIF1, EIF1AX, EIF2S2, EIF3D, EIF3E, EIF3F, EIF3G, EIF3H, EIF3I, EIF3K, EIF3L, EIF3M, EIF4A1, EIF4A2, EIF4B, EIF4E2, EIF4EBP1, EIF4G2, EIF4H, EIF5, EIF5A, EIF6, ELOB, ELOC, EMC4, EMC6, EMG1, EMP3, ENO1, ENSA, ENY2, ERG28, ERGIC3, ERH, ERP29, EVA1B, FAAP20, FABP5, FADS1, FADS2, FAU, FBL, FDFT1, FDPS, FHL1, FIS1, FKBP1A, FKBP8, FLNA, FN1, FSCN1, FSTL1, FTH1, FTL, FUS, FXYD5, GABARAPL2, GADD45GIP1, GAL, GAPDH, GCSH, GDI2, GGCT, GHITM, GLIPR1L1, GLO1, GLRX3, GLRX5, GNAI2, GNAS, GNB1, GNB2, GNG11, GNG5, GPX1, GPX4, GSTO1, GSTP1, GTF2A2, GTF3A, GTF3C6, GUK1, GYPC, H1-10, H2AZ1, H2AZ2, H3-3A, H3-3B, H4C3, HAX1, HDDC2, HDGF, HEBP2, HIGD1A, HIGD2A, HIKESHI, HINT1, HMGA1, HMGA2, HMGB1, HMGB2, HMGB3, HMGCS1, HMGN1, HMGN2, HMGN3, HNRNPA0, HNRNPA1, HNRNPA2B1, HNRNPA3, HNRNPAB, HNRNPC, HNRNPD, HNRNPDL, HNRNPF, HNRNPH1, HNRNPK, HSBP1, HSP90AA1, HSP90AB1, HSP90B1, HSPA5, HSPA8, HSPB1, HSPD1, HSPE1, ID1, ID3, IDI1, IFI27, IFI6, IFITM2, IFITM3, IGFBP2, IGFBP3, IGFBP5, IGFBP7, ILF2, IMP3, IMPDH2, INSIG1, ISCU, ISG15, ISOC2, ITGAE, ITGB1, ITGB1BP1, ITM2B, ITM2C, JPT1, JTB, KDELR1, KDELR2, KHDRBS1, KLF4, KPNA2, KPNB1, KRT10, KRT18, KRT8, KTN1, KXD1, L1TD1, LAGE3, LAMTOR1, LAMTOR4, LAMTOR5, LAPTM4A, LAPTM4B, LDHA, LDHB, LGALS1, LIMCH1, LMNA, LSM1, LSM10, LSM2, LSM3, LSM4, LSM5, LSM6, LSM7, LTAP1, LY6E, LYAR, LYPLA1, LYRM4, MACROH2A1, MANF, MAP1B, MAP1LC3B, MAP2K2, MARCKS, MARCKSL1, MDFI, MDH2, MDK, MEST, METRN, METTL26, METTL9, MFF, MFSD2B, MGST1, MGST3, MICOS10, MIF, MKKS, MLF2, MLLT11, MORF4L1, MORF4L2, MPC2, MPST, MRFAP1, MRPL11, MRPL12, MRPL14, MRPL18, MRPL20, MRPL21, MRPL23, MRPL33, MRPL34, MRPL36, MRPL37, MRPL41, MRPL42, MRPL51, MRPL52, MRPL55, MRPL57, MRPS12, MRPS15, MRPS16, MRPS21, MRPS23, MRPS26, MRPS34, MRPS6, MRPS7, MSMO1, MT-ATP6, MT-CO1, MT-CO2, MT-CO3, MT-CYB, MT-ND1, MT-ND2, MT-ND3, MT-ND4, MT-ND5, MT1X, MT2A, MTCH1, MTCH2, MTDH, MTHFD2, MYBL2, MYC, MYDGF, MYH9, MYL12A, MYL12B, MYL6, MYL6B, MYL9, MZT2A, MZT2B, NAA10, NACA, NACA2, NAP1L1, NBDY, NBEAL1, NCBP2AS2, NDUFA1, NDUFA11, NDUFA12, NDUFA2, NDUFA6, NDUFA8, NDUFAB1, NDUFAF8, NDUFB10, NDUFB11, NDUFB2, NDUFB3, NDUFB4, NDUFB7, NDUFB8, NDUFB9, NDUFC1, NDUFC2, NDUFS5, NDUFS6, NDUFS8, NDUFV2, NEDD8, NEFL, NEFM, NHP2, NHSL2, NICOL1, NME1, NME4, NOL7, NOP10, NOP16, NOP53, NOP56, NPC2, NPM1, NPM3, NQO1, NR2F6, NSA2, NT5DC2, NTS, NUCKS1, NUCLEOLIN, NUDC, NUDT15, NUDT5, NUTF2, OAZ1, OAZ2, OCIAD2, ODC1, OST4, OSTC, P4HB, PA2G4, PABPC1, PAICS, PAPOLA, PARK7, PARP1, PCBP1, PCBP2, PCLAF, PCNP, PDAP1, PDCD5, PDCD6, PDIA4, PDIA6, PDLIM2, PDLIM7, PEBP1, PFDN2, PFDN4, PFDN5, PFN1, PFN2, PGAM1, PGD, PGF, PGK1, PGP, PHB1, PHB2, PHF5A, PHLDA1, PHLDA2, PHLDA3, PHPT1, PIN1, PKM, PLAAT3, PMAIP1, PNISR, POLD2, POLR1D, POLR2E, POLR2F, POLR2I, POLR2J, POLR2K, POLR2L, POLR3K, POMP, POP7, POU5F1, PPA1, PPDPF, PPIA, PPIB, PPP1CA, PPP1CC, PPP1R14A, PPP1R14B, PPP4C, PRDX1, PRDX2, PRDX3, PRDX4, PRDX5, PRDX6, PRELID1, PRMT1, PRR13, PRSS23, PSAT1, PSMA1, PSMA2, PSMA3, PSMA4, PSMA5, PSMA7, PSMB1, PSMB2, PSMB3, PSMB5, PSMB6, PSMB7, PSMC5, PSMD7, PSMD8, PTGES3, PTMA, PTMS, PTN, PTP4A1, PTP4A2, PTTG1, PTTG1IP, RAB13, RAB31, RAB32, RAB34, RAB5C, RAB5IF, RAB7A, RABAC1, RAC1, RACK1, RAD23A, RALBP1, RALY, RAN, RANBP1, RBIS, RBM17, RBM3, RBM39, RBM8A, RBMX, RBX1, RCN2, REX1BD, REXO2, RHEB, RHOA, RHOC, RNF7, RNPS1, RPL10, RPL10A, RPL11, RPL12, RPL13, RPL13A, RPL14, RPL15, RPL17, RPL18, RPL18A, RPL19, RPL21, RPL22, RPL22L1, RPL23, RPL23A, RPL24, RPL26, RPL26L1, RPL27, RPL27A, RPL28, RPL29, RPL3, RPL30, RPL31, RPL32, RPL34, RPL35, RPL35A, RPL36, RPL36A, RPL36AL, RPL37, RPL37A, RPL38, RPL39, RPL4, RPL41, RPL5, RPL6, RPL7, RPL7A, RPL8, RPL9, RPLP0, RPLP1, RPLP2, RPS10, RPS11, RPS12, RPS13, RPS14, RPS15, RPS15A, RPS16, RPS17, RPS18, RPS19, RPS19BP1, RPS2, RPS20, RPS21, RPS23, RPS24, RPS25, RPS26, RPS27, RPS27A, RPS27L, RPS28, RPS29, RPS3, RPS3A, RPS4X, RPS4Y1, RPS5, RPS6, RPS7, RPS8, RPS9, RPSA, RSL1D1, RSL24D1, RTN4, RTRAF, RWDD1, S100A10, S100A11, S100A13, S100A16, S100A4, S100A6, SAP18, SARAF, SAT1, SCAND1, SCD, SCGB3A2, SDC2, SDF2L1, SDHC, SEC11A, SEC61B, SEC61G, SELENOH, SELENOK, SELENOM, SELENOW, SEPHS1, SERBP1, SERF2, SERP1, SERPINE2, SERPINH1, SET, SF3B5, SF3B6, SFT2D1, SH3BGRL3, SHISA5, SIVA1, SKA2, SKP1, SLC25A3, SLC25A39, SLC25A5, SLC25A6, SLIRP, SMDT1, SMIM20, SMS, SNF8, SNRNP25, SNRPB, SNRPC, SNRPD1, SNRPD2, SNRPD3, SNRPE, SNRPF, SNRPG, SNRPN, SNU13, SNX3, SOD1, SOX2, SOX4, SPARC, SPATS2L, SPCS1, SPP1, SQLE, SRI, SRM, SRP14, SRP9, SRRM1, SRRM2, SRSF2, SRSF3, SRSF7, SRSF9, SSB, SSBP1, SSBP4, SSNA1, SSR2, SSR3, SSR4, SSU72, ST13, STMN1, STMP1, STOML2, STRAP, STUB1, SUB1, SUMO1, SUMO2, SUMO3, SUPT4H1, SVIP, TAF9, TAGLN, TAGLN2, TAX1BP3, TBCA, TBCB, TCEA1, TCEAL9, TCP1, TGFBI, THY1, TIMCC, TIMM10, TIMM13, TIMM8B, TIMP1, TKT, TMA7, TMBIM6, TMED2, TMED9, TMEM147, TMEM14B, TMEM14C, TMEM160, TMEM167A, TMEM183A, TMEM219, TMEM230, TMEM256, TMEM258, TMEM97, TMSB10, TMSB4X, TNFRSF12A, TOMM20, TOMM22, TOMM40, TOMM7, TPGS2, TPI1, TPM1, TPM2, TPM3, TPM4, TPRKB, TPT1, TRAPPC1, TRIAP1, TRIR, TRMT112, TSC22D1, TSPO, TUBA1A, TUBA1B, TUBA1C, TUBB, TUBB2A, TUBB2B, TUFM, TXN, TXNDC17, TXNL4A, TYMS, UBA52, UBB, UBC, UBE2C, UBE2D2, UBE2D3, UBE2E3, UBE2I, UBE2L3, UBE2M, UBE2N, UBE2S, UBL5, UBXN1, UCHL1, UQCC3, UQCR10, UQCR11, UQCRB, UQCRFS1, UQCRH, UQCRQ, UTF1, VAPA, VDAC1, VDAC2, VIM, VKORC1, VTI1B, WASF2, WDR83OS, YBX1, YBX3, YIF1A, YWHAB, YWHAE, YWHAH, YWHAQ, YWHAZ, ZC3H15, ZFP36L1, ZNF428, ZNF706, ZNF90, ZNHIT1
